Paper: PMC5376761 (part 4 of 4)
Source: Rummagene, which extracts columns of genes from supplementary tables. Genes are given as human symbols even where the study used another organism, and not in the table's order.

Column: EMMM-9-462-s004.xlsx-Dataset_EV2-Unnamed_1
Caption: genes differentially expressed in human IMA (Figs 1A and EV1, and Datasets EV1 and **EV2**)  Dataset EV2  Click here for additional data file
Genes (2182): DOK2, CFL2, PLPP3, P2RX1, FOXF1, PPP1R12C, PNO1, PAICS, SELPLG, CSRP1, NUP35, MARS2, TFRC, EML1, PDZD11, RSPO1, RTN4R, BRCC3, KDR, MARCKSL1, GPR84, PKN3, TDRD5, COL4A6, STYK1, KCNA3, LHX6, SFTPC, MTCL3, LYPD5, MKRN2OS, RORA, DNAJC22, APBB1, RNF144B, SPINT2, MYO1B, SIGLEC11, LENG8, SERPINH1, IL36R, KDELR2, SHROOM4, ARHGAP45, ADAM33, ARHGEF15, TXNDC5, ARSL, ABI2, ASPRV1, HM13, MEFV, TMEM132C, HLA-E, ENTREP1, TAF1C, IL11RA, SLC2A1, NOP16, FA2H, FBXO32, STAU2, MAP7D3, FAXDC2, TMT1B, HSPB8, PRICKLE2, FAM151A, SAMD3, UBE2C, PRUNE1, EMC6, FAT4, FAT3, DMRT2, SRRM2, PDE5A, ADRA1B, NEXN, GINS4, CXCR2, TRHDE, EIF4E3, IFFO1, ACHE, UNC5CL, ST14, PRKN, CD40, BRI3BP, TRIM2, B3GNT6, RAPGEF5, SCN4B, SCN2B, REV3L, MMP11, KIR3DL1, DOT1L, HID1, S100A11, ZNF703, EGFL7, FEZ1, EPAS1, PLCL1, CFAP44, BATF, PAX9, EGLN3, CDC6, RGCC, TIAM1, RORC, YPEL4, BNIP2, MOCS1, REM1, KCNT2, PEAK3, FLT4, BLZF1, NKG7, TRPC6, FAM193B, ERN2, ARHGEF25, SHMT2, PEAR1, ALKAL1, TSPAN4, SEBOX, TOX2, PARVB, DBNDD1, MCOLN2, UBA7, CENPU, MAP3K4, TCEAL7, GMFG, COL4A3, GOLGA8Q, CDCA5, CHRDL1, TNFSF18, SVEP1, SULT1A1, PMCH, MUSK, ARHGAP29, SYNGR1, EMILIN3, MANEAL, OTC, NXPH3, ZC3H12C, NOS1, RAPGEF3, HSPE1, SYNE3, FKBP11, SLC52A2, GPRC5C, ACVRL1, SDF2L1, ZSCAN2, PEG10, MUC5AC, NDNF, KDF1, PPIL1, PLPP2, CCNL2, ITGAL, DPYD, GPRC5A, PRR19, STK39, RGS11, MXD4, CD2AP, PKNOX2, TAL1, CAVIN1, ANXA8L1, GPX2, SKA3, HSPD1, LRRC8B, ARHGEF17, OSBPL11, AHCY, DNAAF9, ISG20L2, TMEM54, TMIE, FSBP, SLC6A4, GPX3, ATG16L2, SEPHS2, NAALADL1, ADCY4, PCDHGB7, PHACTR2, SLCO2A1, DIAPH2, TMEM74B, OSTC, GJA9, ABCA9, MAN1C1, A2M, IL15, DEPTOR, SLC27A6, HECA, PDK1, CDCA8, NRGN, MND1, DGKK, RILPL1, CASP12, RASAL1, PYCR1, PTPRB, AFAP1L1, NAALAD2, FEN1, HSD17B7, MSS51, PCDHGA12, FUT6, PROC, PCBD1, SPARCL1, HOOK1, S100P, P2RX2, ADGRL3, SUV39H2, LNX1, GORASP2, DEPDC1, CST1, TMTC4, TBX21, CASP6, PALM, CRYAB, DDR1, CNKSR2, PRSS22, TLCD1, CHRM2, CORO6, GCNT3, KANK3, LMCD1, H2BC18, ABCG2, BCL6B, CCDC34, BDH1, EHD1, AMOTL2, CENPA, SUCO, RAB11FIP1, BZW2, MYEOV, ARHGEF26, ERICH5, ITPKA, CX3CR1, VTCN1, MRPL15, C1orf210, CASZ1, ITIH5, TANC1, DENND2A, PTPRD, FAM111B, PFKP, CLDN22, NET1, NFKBIE, CCDC9B, PABPC1, ASS1, CD101, ZNF704, COXFA4L3, ATP6V1C2, NRN1, HPRT1, C20orf202, HOXA5, DENND5A, GDF10, NKTR, NIM1K, SLCO3A1, MME, GLRX2, GALNT13, NTAQ1, METTL1, GYG2, MYO1F, CCNE1, NRP1, CHMP4C, SEMA5A, INTS6L, DMTF1, MYH7B, STIMATE-MUSTN1, SNRK, GGA2, UCP3, PTX3, PRXL2A, NLRC3, GINS2, IL18RAP, DLC1, NLN, HMGA1, BIRC5, KRT19, FERMT2, KLF8, CA3, SLIT3, NES, SYNM, FIRRM, CD300E, C1QTNF2, CAPN5, EFNA4, SH2D4B, CDH5, CYP2U1, S100A2, PLEKHN1, RPGR, VEGFD, NKD1, SLC67A2, IRF6, KLRF1, GPSM1, ARHGAP28, FNBP1, CAPN3, SAP30, HHAT, CFAP69, TEKT3, SERPING1, IL18R1, POPDC1, POC1B-GALNT4, STARD10, KIF1C, JTB, HSD11B1, CCNO, DIO2, ZBTB16, THBD, TMEM273, NIPSNAP1, EHF, GREM1, BARX1, GSTA1, TTC28, GLDN, WDR19, RAMP3, HK3, TMEM158, KIF14, ITGA2B, TTBK2, CIRBP, CNTN6, PGAM5, H4C14, MYOC, GLCCI1, MIB2, TTN, IER3, FHL5, CYP26B1, DCHS1, ADAMTS15, TRPC3, KIF26A, DAP3, SFTPD, ITGA11, SLX4IP, PLA2G4B, KDM5B, PDE2A, SLC39A7, YIPF1, SYNPO2L, TUBA4A, RASGRP4, TMEM45B, RNF39, STX1A, PGAP1, SORBS1, TCAP, CD5L, TCEAL2, DPEP2, PRELP, BDNF, QRICH2, TMEM263, MCM2, PHLDB2, ZBTB46, SPR, SHANK3, GAPDH, FRMPD1, TMEM200B, ABHD14A-ACY1, GIMAP5, LTBP3, MTHFD2, EFR3B, INPP5K, RPS2, ADARB1, IL22RA2, H1-0, SEMA4B, SAMD5, PKD1, MRAS, GIMAP7, HPCAL4, MTFP1, KCNAB3, CLCN2, SRD5A3, ACY1, ETNK1, SLC25A13, TROAP, BYSL, TRIP10, SNX30, LPL, C10orf67, MCEMP1, TTYH3, CACNB2, HEYL, NAV3, PSAT1, DUOX1, ENTPD3, FGL2, RNF183, TOP2A, ARHGAP25, MYCT1, SYNPO, FIBIN, LRRN4, PTN, FGF2, GAB2, DCTPP1, IDS, WIF1, STAT5B, UTRN, TSPAN7, MTFR1, ELMO3, TIGD2, SYNE1, PLA2G4F, DHX32, OLFML3, PDXDC1, FMO2, ELF3, DUOXA1, ORC1, CST7, BMPER, SLFN11, PLK4, LMO7, OVCH2, PLEKHH2, TMEM62, SHISA3, EPHB3, C1orf115, CCL23, SFXN4, ZDHHC14, CDC25C, SHCBP1, SLC16A12, DLGAP5, ADGRL2, MMACHC, FAM156A, CENPF, TNFRSF11B, CNTFR, TMED3, RARRES2, PGR, TVP23B, DHTKD1, FAM43A, HDHD3, RFX2, PODXL, TPBG, SFN, CNRIP1, SLC25A27, SLC6A16, GNG11, TMEM258, FAM124B, RASL12, ILF2, PDIA6, FGF10, ERBB3, CHPT1, CASKIN2, CARD11, NECTIN1, DNASE1L3, SLC14A1, LCOR, TACC1, SALL4, SKI, HYOU1, BCL2L15, SLC35F5, SNORC, HIGD1B, WWC2, HACE1, MINDY4, VWA2, PRKG2, RHOJ, STIL, ESAM, C1orf162, LIN7A, SIGLEC6, ARMCX1, EXOSC5, HOXA2, EPB41L5, SMIM15, HNF4G, TMEM117, AGA, IL23A, MRPL13, DDO, ZEB1, CENPV, SLC7A6, ETV4, FRY, DARS2, LYL1, LRRN3, POU6F1, S1PR1, ADGRL4, RRAS, ELL3, CHD1L, MRC1, AGMAT, RGS9BP, TOM1L1, VSTM4, H2AX, SPDYE1, CCBE1, FAM167B, RGS13, LRRC32, CILP2, ADAMTSL3, ADH1B, DNAAF2, CYP4B1, CREB3L4, APOL3, ADPRHL1, STOM, AFF2, VASH1, KCNA4, PDZRN3, UBE2S, KLRD1, HERC1, CSAD, BORA, WDR12, ST6GALNAC3, NQO1, UBAP1L, PPM1F, GADD45B, PNKD, NEK3, TOMM6, ANLN, GALNT18, MIA2, OSR1, RAB5IF, CACYBP, LCNL1, PTGFR, DMPK, GPRIN2, SLC35A2, H1-2, ULK2, CREG2, CCM2L, DNHD1, PLCE1, LHFPL6, ERVFRD-1, AIMP2, LIMS2, CYP27B1, CDC20, HEY1, LAMA4, CKAP4, RAB42, PTRH2, TM4SF4, WFDC2, SYNE4, RDX, SLC15A2, TSPOAP1, ADAMTS8, SH3D19, PPBP, GPRASP1, PFDN2, RCSD1, MEX3A, ARHGAP6, PRICKLE1, NDC80, FRAS1, MTARC2, SGCA, GFRA2, PIGM, SLC12A8, CTIF, ZG16B, ARVCF, INMT, HERC5, ADAM8, CCL14, CAMP, KCNB1, CAB39L, FBLIM1, HOXC4, HMCN2, HPS5, TNS1, C2orf15, PCDHGA2, MGAT2, FABP4, LACTB2, RALGPS2, RAB25, SLC34A2, IFIT3, TK1, TUBGCP6, ASPM, HYLS1, SCN1A, EPHA10, HOXA4, ADAMTSL4, SMPDL3B, XBP1, HBA1, SDR42E1, KIF2C, DLG3, RPP40, AGR2, MYO1G, SH2B1, LIMD1, SPC24, LFNG, CPB2, DCN, ZSCAN18, TUBB3, MS4A14, LEMD1, ST20-MTHFS, ACBD3, BUB1B, PCDH17, CKS1B, PNPLA6, HES1, CHEK1, MZF1, ASAH2B, ASAH2, SCG2, TUBG2, TWF1, ABCA3, PRELID3B, MYO1C, SOX17, JCAD, ANKRD6, UHRF1, CTNNAL1, PEX13, GPHRA, LDB2, DUSP1, RUNX1T1, HJURP, ZNF589, RAB40A, CASP3, CCDC134, TIE1, LRRK2, ZC3H15, FRMD4A, CX3CL1, QKI, SDS, FHOD1, HTR3C, NOTCH1, ECSCR, AQP4, MMP12, TBXA2R, PLA2G4C, MFAP4, SEC14L2, ATP10B, PTGFRN, WFS1, FADS3, SEMA6A, HAX1, PYCR3, CDKN3, ITM2C, MVB12B, ACY3, CEP55, PATL2, GTSE1, FGF11, PPP1R3B, GKN2, SNTG2, PCDHGC3, HPCA, PALD1, CLDN11, SIX4, ABHD17C, TNFRSF21, SEC14L1, ANGPTL5, GSAP, LRCOL1, H3C15, C4BPB, GZMH, TMPRSS4, ITGA1, IRX5, GRK5, LMO2, PCDHGA1, GINS1, FOXM1, MAPK6, MEIS1, MAP7D1, OVOL2, MMP1, TRMT9B, UGDH, MYH10, KIF17, ZYX, ATPSCKMT, KNL1, PTHLH, CACHD1, EME2, CENPI, CDCA7, AURKA, STX2, RECK, SGCE, ST6GALNAC6, GRID2IP, VWF, KCNK1, OTUD1, SLC44A4, AP1M2, ST6GALNAC5, EXO1, PIK3R1, BLTP1, PDE1B, JMJD7-PLA2G4B, METTL18, DISP1, PGCKA1, AUNIP, TNS3, PPM1K, ANO6, EMCN, MYH3, ABHD11, ECT2, GPR146, NACAD, NME2, CRISPLD2, AQP1, CBFA2T3, DPY19L2, NFASC, KLHDC1, MYL9, GSTA4, CCDC85A, C17orf100, DNAH1, TECTA, BCAS1, DPP3, PTGIR, MAP3K6, FLI1, SCN7A, IFIT2, ARF4, NUSAP1, C1GALT1C1, FCRL6, TUBB1, MLLT6, SGCG, ARHGAP31, ARC, APBB2, NTNG1, SLC50A1, ALG1, ZDHHC11, PCDHB11, ART4, SKA1, SLC9A7, TOX3, AJAP1, RASIP1, SOX18, BTN3A2, CLCN6, MSI2, CD300LG, MRPL3, H2AC18, GLMP, RBM6, SASH1, CENPM, SLC5A4, SBSPON, GPR162, EFNA3, SNRNP70, ADAT2, ENTPD8, SYT15, FAM124A, TMEM88, RUMY4, RRM2, PRPS2, CLEC1A, TMEM238, PKMYT1, ERG, DOLPP1, PRC1, GPHRB, RPL22L1, CCNF, SMAD7, MAN2C1, SRPK1, FPGT-TNNI3K, RASGRP2, MAP4, ALKAL2, ZNF366, PLIN4, NLRP1, VIM, S1PR5, KCNQ4, MFAP2, PTPRM, FLAD1, COL10A1, OLFML1, CENATAC, RAMAC, ATP8B1, POLB, SGPP2, OAZ3, FHL1, LAMP5, FAAH2, TMT1A, MAP4K2, CLDN12, SRD5A1, NECAB1, L2HGDH, FYN, FRMD3, PREX2, TLR10, ANO7, DPYSL2, KIF26B, PRPH, CALCRL, PDK4, PSIP1, GATA2, RHOD, COLEC10, BICD2, ABI3BP, TSC22D3, PPP1R14A, ANKRD33B, SPOCK2, NMUR1, TENT5B, PIMREG, GMNN, SYDE2, STRBP, CELF2, ANKRD44, NTMT1, DPT, PODXL2, HLX, MYZAP, MAMDC2, RASL11B, PBK, PADI4, FGD3, TTK, NPIPB7, CBX7, RPLP0, ZNF774, CDON, TMEM140, PRRG3, OLFML2A, BEX1, TPSB2, CD302, AGPAT4, GOLGA8R, SLIT2, KCTD16, ZNF678, MAGED1, FAM156B, ALDH3B2, GOLM1, PLEK2, B4GALT2, PCDH12, NIPAL1, HDGF, MTHFS, AVPR2, CD274, N4BP1, GLIPR2, PER1, YIPF2, LYPD6, ITGA10, TIMP3, TUBE1, CNPY2, NFATC1, TEK, CREB3L1, ST8SIA6, KLF9, CLEC12A, EBF1, PLEKHG7, AKAP12, RHPN2, FAM162B, SLC16A5, GYPE, SLC7A5, ANKRD20A1, SOSTDC1, UBE2T, DIPK2B, H4C15, TMCO1, TEDC2, FHL2, ASF1B, ACTRT3, PTPN5, P2RY14, B3GALNT2, ENG, RIPOR1, PDIA4, PIGC, RS1, CELSR3, NAP1L5, HRCT1, TICRR, CHAC2, ZBED2, PROM2, DDX17, HLA-DOA, GJB2, IFIT1, SOBP, LRCH2, CD74, ACTL10, CCR8, GIMAP6, GSTO2, SPAG16, ZNF83, ARGLU1, AGAP6, BCO1, GALNT16, KIAA0408, MAOB, PLSCR4, GCNA, GPIHBP1, BAIAP2L1, TFB2M, SPINT1, TRAF4, MMRN1, SH3BP5, EPS8L1, ANKDD1A, MDK, SLC19A1, KIF18B, C1orf198, CDT1, KHDRBS2, VGLL3, ADM5, CEACAM1, PLCG1, EXOC3L1, GPR4, CIMAP1C, ATIC, NTRK2, FANCF, KLF13, MRPS18A, ZNF468, S100A16, ZCCHC24, TMSB15A, PKHD1L1, SAMD10, AP1S1, MCTS1, ATP1B2, PRX, LAMTOR2, ECHDC2, TESMIN, C11orf24, SOWAHB, GRIA1, PAQR4, WNK2, DACH1, PTGDR, WNT3A, RPE, TMEM177, PPIF, FREM1, PTGDS, LTAP1, MRPS35, SACK1A, MCM10, INO80E, RGS9, ZNF106, EEF2KMT, ELOC, FAM107A, H4C8, AOC3, BCL2L2, PMP22, CCN1, CST5, ABCA8, MUC20, PEAK1, CLEC10A, TIMM23, ZNF337, PTK6, PCLAF, PPP1R15A, LTBP4, LCN2, AGAP9, MMP19, SDF2, ESRP1, HLF, SLC12A4, VAT1, GLB1L2, PTS, TMEM70, ZNF439, PDXP, CD34, TBC1D17, CFD, HOXA3, FUT8, ACOT11, LRRTM4, ITPRIP, PROS1, NCALD, JPH4, KIFC1, MYBL2, NKD2, PGF, RAD51, MRPL17, SLC19A3, PLEKHA6, CASQ1, PRR11, GZMM, NIBAN3, ARAP2, SLC25A15, ACADL, TSPAN8, ARMCX4, PRTG, DEPDC1B, C1QTNF7, PEX11B, KRT18, NIP7, AMY2B, BACE2, SCUBE1, FCN1, LCAT, TNFSF10, P3H4, CLEC14A, SLC25A10, BMPR2, PLPP5, CENPK, RAB11FIP3, PGM2L1, NOVA2, P2RY1, EZH2, ARHGEF16, AGER, NEK6, WNT9A, FANCI, ODR4, TCN1, MIX23, STON1-GTF2A1L, SVIP, MAPK11, MAGI3, ITLN2, GAN, LIMCH1, KRT80, YDJC, ADRA1A, PRKG1, KIAA1614, CCDC152, LAT, RADX, TNS2, OVCH1, RNLS, LMOD3, LAMC3, KRT8, NPIPB3, ASPA, CLEC3B, TCAF2, MYO9A, ZNRF2, C16orf86, RAPGEF4, TFF1, CARD16, GHR, ARRB1, P4HB, CNIH3, SOX7, WDR4, CLDN15, MYADM, FERMT1, UCHL3, SH3GL3, MDGA1, TMEM144, OCIAD2, ZNF862, LAMB2, KANK2, TNNI1, ANKS1A, ADIRF, CACNB4, APLN, NKAPL, MS4A15, GNL3, RANBP3L, SIK2, TPPP, MAP3K15, LAMA5, JPT1, MCC, THNSL1, CTSW, SPATS2, CTHRC1, PDPN, MLXIPL, GSTM5, HIF3A, SLC30A4, ARK2C, OTUB2, SERINC1, ARHGAP9, NDRG4, TMEM178A, SAMD9L, C1orf21, GIMAP4, CBLC, CYBRD1, SERTM1, ZHX3, ARHGEF6, ROBO3, HELLS, NPR2, PTTG1, KLHL41, PCYOX1, RASSF8, NUF2, CKAP2L, CENPL, CDC50B, ADGRG1, GAS6, HHIP, MZT2A, DNAJC3, HKDC1, ARAP1, FUT2, MRPS12, MEF2A, HCAR1, SLC39A8, AACS, INKA1, FOXA1, EPB41L2, ZFTA, HS6ST2, PDZK1IP1, ACTN2, COL13A1, EFEMP1, LRRC4B, CLDN4, AHNAK, TSPAN6, EPM2A, MMP25, ADM2, TMED2, PUS7L, COPB2, TINCR, TMEM100, IL4I1, XYLB, COX4I2, ALDH2, AXIN2, CASS4, FUNDC1, E2F8, MAP6, RBM34, LARP6, NOTCH4, SFXN1, MYOZ3, MPP3, PALMD, DOCK4, TEF, GIPC3, CYYR1, TNFRSF12A, WNT7A, TAMALIN, ACCS, NPHP3, STON1, NDUFS5, SCML1, ZWINT, DTX2, BPHL, MNX1, GPR39, LGI3, TRIM22, CAVIN2, HSPB9, SNCA, MCOLN3, GALNT2, ACACB, IRF1, ZNF28, DOCK9, SLC52A3, ICA1, GNRH1, GARRE1, SYT11, MSN, CDCA3, CLDN14, TGM1, FGD5, INSYN1, PEG3, PPFIBP1, UTP25, ERO1A, RYR2, DNPH1, SLC39A11, LBX2, FNDC4, SORD, JAM2, TUBB6, SPX, SRPX, TGFB2, CLIC5, H2BC5, REEP6, CDH13, DBF4, PGS1, HASPIN, STAP2, NEIL3, SLC24A4, CA9, SLC39A4, KCNAB1, SLC67A1, CMA1, NHLRC1, PKIA, RTL5, ATP10A, PKIB, EVL, ELAPOR2, SMTNL2, MAP3K3, E2F7, TTPA, CARD8, MICAL1, STARD9, PRSS16, ARHGEF10, ECM2, DPP6, FMNL1, BUB1, XAF1, METTL8, COLEC12, TMOD1, ALS2CL, SLC2A10, FBLN5, RSPO4, GPM6B, NCAPH, F2RL1, EDN2, DOK6, ACSS3, ETS1, HGD, GOLPH3L, PRRT2, TTC39A, SINHCAF, GPM6A, BTN3A3, GMDS, MYO15B, PLS1, DNTTIP1, PLA2G5, ID3, SEPTIN4, RNF5, PDGFB, SIX2, GALE, GPRIN1, MGAT5B, SLC35C1, TBC1D10C, CXCL12, TXNDC17, SPRYD4, CGNL1, SLC28A3, ZNF423, GNPNAT1, TFPI, MED20, RADIL, SERINC2, ANXA6, ENTPD7, ANGPTL1, ADGRB3, DENND3, TMEM255A, NISCH, TMEM92, VWA3A, GNG2, GFI1B, PRDX4, RERG, NCAPG, BLM, FZD4, MASP1, WDR17, EMP2, EFNB2, TESC, GRHL3, SACK1E, SLC9A5, BRIP1, C2CD4C, SLC30A1, SYDE1, HEY2, SEZ6L2, SEC31B, SEC24D, TNS4, TUB, RACGAP1, LRP2BP, DLL1, ZFP69B, RPS6KA2, TRPV2, MRPL24, COXFA4L2, NEDD9, TBX5, B3GNT3, CLIC2, NUDT8, TGFBR3, F12, SMAD6, TMED9, ADCY9, TMEM182, GALNT7, PLAC9, SGO2, GPD1, WWC3, ACTL6A, ADAMDEC1, LCTL, TGFA, RTN1, RABIF, ITM2A, KIAA1328, TNFRSF8, CLTCL1, IL33, ARHGAP44, HSPB6, ZNF385B, PAFAH1B3, NRBP2, STXBP6, MAL, PLA2G6, STARD8, BIK, BTNL9, RHNO1, HIP1, SGO1, BARX2, BCHE, TEX11, SPTBN2, THOC3, TIMM17A, TMC2, MAP4K1, NRROS, HBB, EPS8, HDAC7, NCKAP5, EPCAM, NOSTRIN, KRT17, GRIK4, ZAP70, CC2D2B, SRPRB, CCDC69, UCK2, GJA4, GBA3, PBLD, PLK1, CD33, VAV3, TTLL7, KIF23, ESPN, SOX4, MFNG, FLNA, ANGPTL7, CCNE2, IL3RA, PDIA3, GABARAPL1, DCAF13, PRDM5, GIGYF1, DSP, TMEM255B, CD93, TMEM47, ACKR1, INAVA, TLL1, RPL26, TCF21, SGPL1, TMEM79, SPP1, MPDU1, PDF, TPSD1, JAML, OTX1, RASL10A, SDHC, GPC3, COA7, SPTBN1, FSAF1, SFTPA1, S1PR4, MAD2L1, IL7R, ZMAT1, RBBP8NL, TLN1, KIF20A, ABCA1, TBX19, AMOTL1, UBD, OIP5, FGFR4, MMP9, RNF182, SLC27A2, GP1BA, PTPRQ, PITX1, RNF112, ASPHD1, LDHA, NIFK, CP, PALM2AKAP2, SLCO1A2, MMP7, RAD54L, F8, CDC45, CD247, APOBR, AEN, RSPO2, CDC25A, H2BC21, CIP2A, WWTR1, SPSB4, PCDHB15, SLC46A2, XDH, CASP1, COX7A1, MPC2, B3GALNT1, GGTA1, DENND2C, PDZD4, LENG9, ANKRD29, EDNRA, SLC2A5, NLRC5, PHLDA2, C14orf132, EXOSC4, DAP, AURKB, FXYD6, TGFB1I1, CCDC102B, CDCA2, NXPE3, SSR2, GFOD1, MCM4, ZFP36, LYPD6B, DHRSX, PAK6, CCDC180, FCN3, LGI4, CAPN8, VAMP2, IYD, MT1M, CLDN2, PPP1R16B, NDST1, ADGRE1, CAV2, ESCO2, TRPC1, WARS1, C1orf50, TIPRL, CCT3, HOGA1, SESN1, CACNA2D2, ADPRH, KIF4A, C19orf33, XAGE2, SUSD2, GFPT1, SGIP1, NEDD4L, ALDH18A1, FMNL3, PREX1, ACOXL, EEF1A1, PIK3IP1, PRKCE, MUC5B, RAD51AP1, ABLIM3, PAK1, ANKEF1, ZDHHC13, ZWILCH, FRMD5, PNP, GYPC, TRIP13, STAC, SEMA3G, RXFP1, IKBKE, BOLA1, MSRB3, SPN, ERAP2, RCC1, DAPK2, SPATA31H1, GOLGA7B, PPM1H, FAM13C, PRSS35, FOXA3, KCNN4, ANKRD1, COL17A1, MCU, USHBP1, PDCD1LG2, SOD3, GBP1, HNF4A, HOXA6, OVOL1, GRAMD2B, SAPCD2, GIMAP1, MUC15, CALCOCO1, TJP1, SYNDIG1L, CCNB2, B4GALT3, SEMA6D, POC1A, SELENOP, ZBTB47, TMEM59L, CYRIA, CLCN4, RIPOR2, F10, GJC1, CITED2, KPNA2, ADD1, SULT1C4, CDO1, DHCR24, PDLIM2, WAS, VSIR, FUT3, ARHGAP11A, AKAP8L, PSMD14, PPIB, APEX1, MARVELD3, JAM3, DES, RMI2, WASF3, LEPR, TMEM204, ICAM5, CCNB1, EFCC1, GRHL2, CNOT11, IL33R, RAI2, PDZD2, CIITA, CDK1, INTU, SPAG5, ARAP3, BSPRY, HEG1, OLA1, COL21A1, GCOM1, MKI67, COMMD9, RASSF2, ARHGAP20, KLHL25, TPX2, KNOP1, C1orf74, FAM111A, BIN2, EDEM3, SRMS, SRGAP2, MATCAP2, DNAJC18, RHBDL2, GGCT, LILRA1, FAM110D, CHPF, CDH23, E2F2, COL4A4, PLEKHG6, PHKG1, NR4A1, SULT1A2, MELK, CISD2, CPED1, PMEL, RSAD2, ANKRD22, CCDC167, AKT3, CACNA1D, HSPA12B, MATN3, TMOD2, VIPR1, H2AC19, RBP2, PRKCQ, SPAG4, TMEM184A, CACNG4, ANGPT1, TAOK2, TBX3, RIDA, LRRC75A, NPM3, NPR1, PITPNM2, KDELR3, SDR39U1, ZEB2, PLCB2, ANXA8, LSR, ICAM1, XRCC4, LRG1, PMM2, ZNF860, SIDT1, CFP, TTLL3, MMRN2, EMP3, TPSAB1, CFLAR, PFKFB3, RBMS3, RHOV, PPAT, NAT1, ZDHHC9, TYMS, GFUS, S100B, PGM5, C2CD4A, TBX2, VIP, THSD1, GAB3, SNX25, PHACTR1, AFDN, PRDM6, MYL3, WNT2B, TNXB, DNAJC12, SORBS3, PTPN21, ARHGAP23, LYVE1, PLPP6, HDC, PHLDB1, DOP1B, TDRKH, TSPYL2, STX11, CDH19, PDCD2L, HOXB7, MASP2, UPK3B, GPT2, MAPK13, CAND2, LRRC8E, CMKLR1, ZDHHC11B, ALDH1A2, TPRG1, NGEF, ATP1B1, RBM44, C2CD4D, SDSL, SH3GL2, FXYD1, PRKCH, MICU3, RSRP1, CDH3, CANT1, ITGA8, CAV1, INKA2, IDH1, CCDC144A, SPDEF, SLC7A11, SCD5, PILRB, PKP3, SH2D3C, MMP23B, CYP3A7, ESPL1, IQGAP3, UNC13D, ST8SIA1, DHRS13, HMGCLL1, MAP3K12, CHI3L2, H3C14, SLC35B3, TPD52, ITIH3, CHRM1, HMMR, PRKCZ, COG2, ENC1, C9orf152, CLDN7, EZH1, P2RX6, SLC38A5, RAMP2, SIRPB1, GRTP1, MYOZ1, GAL3ST1, TMEM132A, BOLA2B, EDNRB, PCDH15, TOR3A, LMNB1, ERCC6L, LETM2, ANOS1, TLCD3A, NANS, CHI3L1, MOCOS, GSTM2, NECTIN4, HACD4, IDE, IGSF10, TNNC1, IGFBP6, LRRC8C, HBA2, SUN2, GBP4, ITPR1, ECE2, SLC27A3, FOSB, LAMB3, ARHGAP18, SSBP2, POMK, CD36, ADAM28, CLDN5, SLC15A1, CNTLN, UAP1, NME1, GNLY, NPNT, LAD1, EHD2, ANGPT4, CENPE, PPP1R14B, ZC3H12B, ZNF749, CORO2B, ANO2, NAXE, CSPG4, TBX4, NEK2, FAM234B, NR2F1, LRRC36, EPN3, KIF11, PPCS, NXN, GUCY1A2, COP1, LIFR, CERS6, GRHL1, MED12L, GPBAR1, TAF1A, ARHGEF3, GSKIP, CD244, ADRB2, PRCD, GIMAP8, SERPINB9, RTKN2, SELP, TMCC2, NALF2, FAM81A, STARD13, KIF15, FOXO3, GAB1, MELTF, CLSPN, H2AC6, NFAT5, ROBO4, IQSEC1, CCNA2, MISP, IMPA2, ACE, COL6A6, MAB21L4, GCSH, UFC1, ACAP1, PNISR, GRAMD2A, PTH1R
